Paper: PMC11326358
Source: Rummagene, which extracts columns of genes from supplementary tables. Genes are given as human symbols even where the study used another organism, and not in the table's order.

Column: media-4.xlsx-CD_MCHIP-Gene
Genes (5): ASXL1, TET2, DNMT3A, BRCC3, SF1

Column: media-4.xlsx-UC_MCHIP-Gene
Genes (7): SF3A1, ASXL1, PPM1D, CBL, GNAS, TET2, DNMT3A

Column: media-4.xlsx-Control_MCHIP-Gene
Genes (6): ASXL1, CREBBP, SF1, SF3B1, DNMT3A, TET2

Column: media-4.xlsx-CD_LCHIP-Gene
Genes (9): NEB, EEF1A1, RPS15, GPS2, CHEK2, EBF1, NBPF14, PCLO, ARID1A

Column: media-4.xlsx-UC_LCHIP-Gene
Genes (9): KMT2D, KLHL21, RPS15, SYNE1, PLXNB3, PIK3CD, EEF1A1, H1-3, RBMXL1

Column: media-4.xlsx-Control_LCHIP-Gene
Genes (6): DDX11, RP1L1, KMT2D, ATM, ARHGEF1, SEL1L3

Column: media-5.xlsx-Supp_Table_S1a_M-CHIP_Mutations-Supplementary_Table_S1a_Myeloid_associated_M-CHIP_Mutations
Genes (75): PRPF40B, GNA13, SRSF2, CREBBP, CSF3R, BCORL1, BRAF, IDH2, SETDB1, EED, CBL, TP53, BRCC3, CTCF, STAG2, IKZF1, GATA1, PTEN, SF3B1, KMT2A, MPL, NPM1, FLT3, NF1, U2AF2, CUX1, PRPF8, SUZ12, KDM6A, GNB1, GNAS, ETNK1, IDH1, EZH2, NRAS, SF1, PIGA, DNMT3A, JAK2, IKZF2, BCOR, SETBP1, CSF1R, RAD21, JAK3, KIT, KRAS, SETD2, SMC3, CALR, ETV6, TET2, PHF6, SF3A1, SMC1A, PTPN11, STAG1, PHIP, IKZF3, JAK1, RUNX1, GATA3, ZRSR2, CBLB, WT1, LUC7L2, PPM1D, ASXL1, EP300, GATA2, PDS5B, ASXL2, CEBPA, PDSS2, U2AF1

Column: media-5.xlsx-Supp_Table_S1b_L-CHIP_Mutations-Supplementary_Table_S1b_Lymphoid_associated_L-CHIP_Mutations
Genes (234): FYN, KLHL14, FOXC1, FBXW7, LRP1B, CD58, BTG2, NFKBIE, ACTG1, DTX1, RB1, TUT4, NEB, FAT4, NSD2, SPIB, FAT1, GRM7, SCG3, MEF2B, NBPF14, CD79B, HAVCR2, PLXNB3, SIN3A, ADGRV1, ENPP3, DIRAS3, BTG1, PEX14, CHD2, SPEN, GNA13, BCL11A, CARD11, LTB, CSF2RB, RET, CD19, H2AC17, RCOR1, MS4A1, RBMXL1, FOXO1, KLHL6, KLHL21, IRF2BP2, DAZAP1, NLRP8, KLF2, CNKSR2, MYC, BIRC3, REL, SETD1B, CD70, NOTCH1, IKZF3, DLC1, TNIP1, EBF1, AKAP6, IL10RA, ZNF217, MAP2K1, NOL9, B2M, PDE4DIP, LYN, H2AC6, AOC2, CIITA, ATR, PRUNE2, SOCS6, TSC2, SOCS1, PAX5, NBPF15, NCOR1, PTEN, DGKB, TNFRSF14, KLHL9, CXCR4, FAS, H1-2, TCL1A, CHD8, PTCH1, ENTPD4, MTOR, AUTS2, GPS2, SYNE1, CCND3, NTRK1, H2BC21, TLR2, PABPC3, BRWD3, POT1, ACTB, POU2AF1, ARID1A, H2BC12, POU2F2, MED11, GNAI2, CTSS, CD79A, ZFP36L1, CDC50A, COL6A3, YY1, BCL6, BAZ2A, TMSB4X, FAT2, DUSP22, HEATR3, ITPKB, DUSP2, PRDM1, PIM2, KIR2DL3, TBL1XR1, STAT3, NFKBIZ, OSBPL10, MCL1, DDX3X, CCND1, KIAA1671, MGA, TOX, WDFY3, SLC9A6, PIK3CD, PRKCB, EEF1A1, ETS1, PIM1, STAT6, IL6, BRCA1, CDKN2A, GRHPR, TNFAIP3, MGARP, KMT2C, ZNF292, PCBP1, TP63, P2RY8, ZEB2, NOTCH2, ADD2, TAF1, IGLL5, IRF4, CD274, H1-3, TRAF3, ROS1, ARID5B, ABL1, SETD5, IRF8, H1-4, MATN2, SGK1, BCL2, PTPN6, ATM, DDX11, CLGN, OR2M3, MYD88, CCL4, BAZ2B, ARID1B, NUP214, TCTN2, RHOA, JAK1, CHEK2, JAK3, ITPR3, VAV1, RP1L1, PLCG2, UBE2A, H3C2, ID3, ALK, MYCBP2, ZBTB11, PTPRD, SEL1L3, DMD, SMARCA4, BCL7A, PTPRK, BTK, HVCN1, RPS15, NCOR2, CCAR1, USP6, CD83, PIK3CA, ERBB4, ZC3H12A, H1-5, HNRNPD, GNE, SETDB1, XPO1, ARHGEF1, ITK, KMT2D, FANCE, BCL10, PPP4R3A, ANKRD50, NFKBIA, PDCD1, MAGT1, MPEG1, GRB2, PCLO, PDGFRB, UBR5
